Paper: PMC12003847
Gene lists read by software from the paper's tables and supplementary files (Rummagene). Names were converted to human gene symbols, whatever the organism studied; row order is not kept.

Column: 41467_2025_58923_MOESM2_ESM.xlsx-Sheet1-Supplementary_Data_1_Complete_sequences_of_DUBs_siRNA_library
Genes (95): ATXN3, BAP1, BRCC3, COPS5, CYLD, FBXO7, FBXO8, JOSD1, JOSD2, MPND, MYSM1, OTUB1, OTUB2, OTUD1, OTUD4, OTUD5, OTUD6B, OTUD7A, OTUD7B, PAN2, PARP11, PRPF8, PSMD14, SENP2, STAMBP, STAMBPL1, TNFAIP3, UBL3, UBL4A, UBL5, UBR1, UBTD1, UBTD2, UCHL1, UCHL3, UCHL5, UCK2, UEVLD, UFD1, USP1, USP10, USP11, USP12, USP13, USP14, USP15, USP16, USP17L2, USP18, USP19, USP2, USP20, USP21, USP22, USP24, USP25, USP26, USP27X, USP28, USP29, USP3, USP30, USP31, USP32, USP33, USP34, USP35, USP36, USP37, USP38, USP39, USP4, USP40, USP42, USP43, USP44, USP45, USP46, USP47, USP48, USP49, USP5, USP50, USP51, USP53, USP54, USP6, USP7, USP8, USP9X, USP9Y, USPL1, VCPIP1, YOD1, ZRANB1

Column: 41467_2025_58923_MOESM3_ESM.xlsx-Sheet1-Unnamed_1
Genes (808): AAAS, AAMP, AARS1, ABLIM1, ACADSB, ACTG2, ACTN1, ACTR8, ADNP, AFAP1, AFG3L2, AGO2, AGO3, AGO4, AGPS, AHCYL1, AHDC1, AKAP1, ALDH7A1, ALDOA, ALG5, ALKBH5, AMER1, AMMECR1, AMOTL1, ANAPC10, ANKFY1, ANKRD17, ANKRD26, ANKRD50, APOBEC3F, ARHGAP10, ARHGEF6, ARHGEF7, ARL2, ASCC1, ASCC2, ASPM, ASTE1, ATAD1, ATAD3A, ATAD3B, ATAD5, ATG9A, ATP2B4, ATP2C1, ATP5PO, ATP6AP2, AURKA, B4GAT1, BAG4, BAG5, BAZ1B, BCAR3, BCLAF3, BCOR, BICRAL, BLVRA, BRAP, BRCA2, BRD2, BRK1, BTBD10, BUD23, C1QBP, C4A, CACNA2D2, CACYBP, CALR, CAMK2D, CAND1, CAP1, CAPN1, CAPN2, CAPRIN1, CARM1, CASK, CAVIN1, CBLB, CBLL1, CBS, CBX3, CBX5, CBX7, CBY1, CC2D1A, CCDC106, CCDC138, CCDC61, CCDC88C, CCP110, CDC123, CDC14C, CDC27, CDC42BPB, CDC6, CDC73, CDK2, CDKAL1, CEP192, CEP250, CEP290, CEP72, CEP97, CERK, CFAP97, CGN, CHD4, CHD9, CHTOP, CIT, CLASRP, CLIC1, CMSS1, CNOT8, COLGALT1, COPB2, COPG1, COQ8A, COX11, COX5B, COXFA4, CPS1, CPVL, CRKL, CROCC, CSK, CSNK1A1, CSNK1G2, CSNK2A1, CSNK2A2, CSNK2B, CSTF1, CSTF2, CSTF3, CTNNA1, CTPS1, CTSA, CTSB, CWF19L1, CXADR, CYB5R3, CYFIP2, DAP3, DAPK3, DCLRE1A, DDX20, DDX28, DDX60, DENND11, DGCR8, DGKZ, DHCR24, DHX33, DHX36, DHX40, DICER1, DIP2A, DIP2B, DIPK2A, DIS3, DKC1, DLAT, DLG1, DNAJB1, DNAJB12, DNAJB14, DNAJC10, DNAJC11, DNAJC13, DNAJC14, DNAJC16, DNAJC21, DNAJC7, DNPEP, DNTTIP1, DOCK11, DOCK6, DOCK8, DTNB, DTYMK, DUSP3, DUT, DYNC1LI1, DYRK1A, DYRK1B, E4F1, ECI2, ECT2, EDC3, EEF1E1, EFCAB7, EFR3A, EHMT1, EHMT2, EIF3A, EIF3B, EIF3E, EIF3F, EIF3G, EIF3H, EIF3I, EIF3K, EIF3L, EIF3M, EIF4G1, ELAC2, ELAVL2, ELL, ELOC, EMSY, EPB41L4B, EPPK1, EPS15, EPS15L1, ERC1, ERLIN1, ERO1A, ERP44, ESYT1, ETF1, ETFA, EXOC4, EXOSC10, EXOSC2, EXOSC7, EXOSC9, F2, FAM120C, FAM199X, FAM91A1, FANCI, FARSA, FASTKD4, FBN2, FBXO3, FCHO1, FEN1, FHL2, FIZ1, FKBP10, FKBP4, FNBP1, FNDC3A, FRMD4B, FRYL, FUBP3, G3BP1, GAPVD1, GAR1, GATAD1, GATAD2A, GBF1, GEMIN5, GFI1, GIPC1, GIT1, GIT2, GLB1, GLG1, GLO1, GMPS, GNA11, GNAI3, GNB1L, GORASP2, GPAT4, GPATCH2, GPX4, GRIP1, GRK6, GSE1, GTF3A, H1-2, HAUS6, HBB, HDAC2, HDAC6, HDLBP, HEATR1, HECTD4, HELZ2, HERC2, HEXIM1, HJURP, HK2, HLA-B, HLCS, HMG20A, HMGB2, HNRNPA1, HNRNPH2, HOXA9, HOXB6, HOXB9, HOXD13, HRAS, HSD17B10, HSD17B12, HSPA4, HSPA4L, HSPH1, HUWE1, IBTK, IDH3B, IDI1, IFFO1, IFNGR1, IFRD2, IFT140, IFT172, IFT56, IGF2BP2, IMMT, INA, INPP5K, IQCE, IRS2, ISL2, ITGB3BP, ITM2C, JAK1, JAKMIP2, JOSD2, KANK1, KANK2, KARS1, KAT7, KAT8, KATNA1, KCTD15, KCTD20, KCTD21, KDM1A, KDM4B, KDM5A, KDM7A, KIAA0753, KIAA1328, KIAA1671, KIF11, KIF14, KIF21A, KIF3A, KIF4A, KIF5B, KIFBP, KLHDC4, KLHL12, KNL1, KPNA1, KPNA3, KRAS, KRT8, LAMA5, LAMC1, LANCL2, LARP7, LAS1L, LASP1, LIG3, LIN7C, LMO7, LMTK2, LRRFIP1, LSM14A, LTN1, LUZP1, MAGED1, MAP3K21, MAP4, MAP4K3, MAP7D2, MAP7D3, MAPRE1, MAPRE2, MAPRE3, MARCKSL1, MBD1, MBD4, MCAT, MCM10, MCM3AP, MCMBP, MDH2, MDK, MED4, METAP2, MEX3A, MGME1, MIA3, MICAL3, MICU2, MIF, MINK1, MKRN1, MLEC, MOGS, MORC4, MORF4L2, MOXD1, MPHOSPH10, MPHOSPH9, MPP2, MRM3, MRPL11, MRPL27, MRPL38, MRPS18B, MRPS2, MRPS23, MRPS24, MRPS27, MRPS34, MRPS6, MRPS7, MSL2, MTCL1, MTCL2, MTMR1, MTPAP, MTR, MTUS1, MXI1, MYCBP, MYH11, MYNN, N4BP2, NAA10, NADSYN1, NAP1L4, NCBP3, NCOA5, NDNF, NDUFA13, NDUFB4, NDUFS1, NDUFS6, NDUFV1, NECAP1, NEFL, NEK9, NEU1, NFS1, NHERF2, NHP2, NID1, NIN, NIPBL, NMD3, NME3, NOA1, NOLC1, NOP14, NOS1AP, NOTCH2, NPAT, NPHP3, NR2F1, NRIP1, NSDHL, NUBPL, NUDT5, NUMB, NUMBL, NUP107, NUP153, NUP155, NUP160, NUP210, NUP50, NUP98, NXF1, OAT, OBI1, ODF2, OFD1, OGT, OTUD4, PABPC4L, PABPN1, PACS1, PAICS, PAK4, PALS1, PAN3, PAWR, PCDH10, PCDH7, PDCD11, PDE4DIP, PDF, PDHA1, PDIA3, PDIA4, PDIA6, PDLIM1, PFKP, PHB1, PHETA1, PHF8, PIBF1, PIGT, PIK3C2A, PIK3R1, PIP5K1A, PITPNB, PJA1, PJA2, PLCD3, PLEKHA5, PLOD2, PNPLA7, POC1B, POLD1, POLD3, POLDIP2, POLR1C, POLR2H, POM121, PPAT, PPHLN1, PPIL2, PPIL3, PPP4C, PPP4R3B, PPP6C, PPP6R3, PPWD1, PRDM10, PREB, PRKAG1, PRKAR2B, PRKD3, PRNP, PRPS2, PRRC2A, PRRC2C, PSAP, PSIP1, PSMA1, PSMB1, PSMC2, PSMC3, PSMC5, PSMC6, PSMD1, PSMD11, PSMD12, PSMD13, PSMD7, PSPC1, PTCD3, PTGES3, PTPN14, PTPN3, PURA, PURB, PUS1, PUSL1, PWP2, PYCR1, PYGL, QARS1, RAB11FIP1, RAB11FIP2, RAB29, RAB34, RABL3, RABL6, RAD21, RADX, RAF1, RALBP1, RAPGEF6, RASA2, RBBP7, RBBP8, RBM28, RBM34, RBM6, RCL1, RCOR1, RECQL4, RHOU, RIF1, RNF114, RNF138, RNF169, RNH1, RO60, ROCK1, RPAP2, RPP30, RPS21, RPS29, RPS6KA3, RPS6KA4, RRAGB, RRAS, RRM1, RRM2, RTCA, RUFY1, SACK1B, SAFB, SAV1, SCAF8, SCUBE3, SDF4, SDHA, SEC23B, SEC24B, SECISBP2, SEH1L, SENP1, SENP2, SEPTIN2, SETD5, SETX, SFXN1, SHROOM3, SIPA1L2, SIPA1L3, SKIC2, SKIC3, SLAIN1, SLC25A12, SLC25A20, SLC4A7, SLK, SLTM, SMAD3, SMARCA2, SMARCD2, SMARCE1, SMC5, SMC6, SMG6, SMPD4, SNAP47, SND1, SNTB2, SNX33, SP1, SPART, SPATS2, SPATS2L, SPCS2, SPECC1L, SPG21, SPOP, SPTY2D1, SRM, SRRT, SS18L2, SSB, SSBP1, SSH1, SSR1, STAT1, STAU1, STAU2, STK3, STOM, STON2, STOX2, STRAP, STRBP, STUB1, STXBP4, SULF1, SUN2, SYF2, SYNJ1, TARDBP, TARS1, TASOR2, TBC1D15, TBC1D31, TBC1D9B, TBK1, TBL1XR1, TBL3, TCF20, TDRD3, TFAP2A, TFCP2, THBS1, THOC1, THOC3, THOC5, THOC6, THUMPD3, TIMM21, TIMP1, TK1, TLE1, TLN1, TMCO1, TMED1, TMED2, TMEM33, TMEM43, TMEM59, TMT1B, TMX3, TNIK, TNKS, TNRC18, TNRC6A, TNRC6B, TOMM40, TOP2A, TOP3A, TOP3B, TOPBP1, TOR1AIP2, TRA2B, TRAF4, TRIM3, TRIM32, TRIM71, TRIOBP, TRIP4, TRMT1L, TSLIG3B, TSPYL2, TTC14, TUSC3, TWNK, TYW3, UBA5, UBAC2, UBE2S, UBN1, UBN2, UBP1, UBR5, UBTD2, UBTF, UGGT1, ULBP3, UNC119B, UPF2, USP15, USP16, USP36, USP54, USP9X, UTP15, UTP4, VAPB, VARS1, VDAC3, VIRMA, VPS39, VWA8, WAPL, WDR11, WDR46, WDR48, WDR5, WDR59, WDR90, WNT11, WRN, WTAP, WWP1, WWP2, XIAP, XPC, XPO1, XRN1, YME1L1, YTHDC1, YTHDC2, YTHDF2, YWHAG, ZBTB39, ZBTB41, ZBTB48, ZBTB9, ZC3H11A, ZC3H13, ZC3HC1, ZCCHC3, ZEB2, ZKSCAN8, ZMAT2, ZMAT5, ZMYM1, ZNF143, ZNF182, ZNF184, ZNF260, ZNF318, ZNF346, ZNF391, ZNF444, ZNF567, ZNF594, ZNF598, ZNF646, ZNG1B, ZRANB2, ZSCAN21, ZXDC

Column: 41467_2025_58923_MOESM6_ESM.xlsx-Fig_1-Unnamed_1
Genes (32): CYLD, JOSD2, MYSM1, OTUB2, OTUD4, OTUD7A, TNFAIP3, UBTD1, UBTD2, UCHL1, UCHL3, UEVLD, USP10, USP11, USP13, USP14, USP16, USP18, USP20, USP22, USP31, USP37, USP38, USP4, USP43, USP45, USP46, USP47, USP51, USP6, USP7, VCPIP1

Column: 41467_2025_58923_MOESM6_ESM.xlsx-Fig_1-Unnamed_4
Genes (32): MPND, OTUD7B, PAN2, STAMBP, STAMBPL1, UBL3, UBL4A, UCHL5, UCK2, UFD1, USP1, USP12, USP17L2, USP2, USP21, USP24, USP25, USP26, USP29, USP3, USP30, USP32, USP33, USP34, USP35, USP39, USP40, USP44, USP5, USP50, USP8, YOD1

Column: 41467_2025_58923_MOESM6_ESM.xlsx-Fig_1-Unnamed_7
Genes (30): ATXN3, BAP1, COPS5, FBXO7, FBXO8, JOSD1, OTUB1, OTUD1, OTUD5, OTUD6B, PARP11, PRPF8, PSMD14, SENP2, UBL5, UBR1, USP15, USP19, USP27X, USP28, USP36, USP42, USP48, USP49, USP53, USP54, USP9X, USP9Y, USPL1, ZRANB1
